Paper: PMC10360394
Gene lists read by software from the paper's tables and supplementary files (Rummagene). Names were converted to human gene symbols, whatever the organism studied; row order is not kept.

Column: supplementary_table_s5_editedosc_updated_ddad074.xlsx-Loci_test_CNVs-gene_symbol
Caption: findings with OCD patients, we did not observe association with duplications or deletions (22) (**Supplementary Material, Table S5**)  Click here for additional data file
Genes (23): ADCYAP1 AHR ARHGAP10 BBOX1 BCR COPS5 CSMD1 CYFIP1 DGCR6 DGCR6L GRM6 IMP4 LARGE1 LEPR MCPH1 NRXN1 PNPLA4 PRKCE PROP1 SEMA5B STS TPPP ZNF74
